Gene lists read by software from the paper's tables and supplementary files (Rummagene). Names were converted to human gene symbols, whatever the organism studied; row order is not kept.

Genes (233): ABCA1, ABTB3, ACKR3, ACOT2, ACTA2, ADAM15, ADCY9, ADD3, ADTRP, AHNAK2, AIDA, AK3, ANAPC13, ANKIB1, AP2S1, ARHGAP12, ARHGEF3, ARID5B, ARSD, ATP1B1, ATP8B2, ATP9A, BASP1, BRPF3, BUB3, CADM1, CAP1, CARD10, CBLB, CCT2, CDC45, CDIPT, CDKN3, CEMIP, CHIC2, CKB, CKS2, CLIC3, CLPTM1L, CNIH1, CNN2, COL11A1, COL11A2, COL2A1, COL4A1, COL6A3, COPZ2, CPA4, CRBN, CRIP2, CRISPLD2, CRK, CTSB, CYB561D1, DAB2, DDAH1, DDIT4L, DENND5B, DNM1L, DPH5, DPYSL3, EDEM1, EEF2K, EFHD1, EHD1, EI24, ELAPOR2, ENO3, EPYC, ERMP1, ERRFI1, ETV6, FAM111A, FAM174B, FGFR3, FILIP1L, FOXD1, GDF15, GINS2, GLB1, GLE1, GLIPR2, GLIS3, GLT8D1, GPD1L, GPR88, GPX7, GPX8, HAPLN1, HDHD5, HMGB2, HMGCS1, HRCT1, HTATIP2, IAH1, IFI16, INSIG1, ISCU, JAG1, JAK1, JUNB, KATNAL1, KCTD20, KDELR3, KLF2, KPNA3, LHFPL2, LIPA, LOXL4, LRRC32, MAGED1, MAGEH1, MAP1LC3A, MARCKS, MARCKSL1, MATN2, MCM2, MCM5, MCOLN2, MCUR1, MED28, MGAT2, MICU1, MKLN1, MLEC, MRGBP, MRPL14, MRPS7, MT1H, MT1M, MTDH, MTPN, MYADM, MYC, MYL12A, NAP1L5, NCOA4, NIPA2, NPC1, NUDT21, OSR1, PDPN, PEX5, PHF19, PIP4K2A, PLIN2, PLPP1, PLPP3, PRKCD, PRUNE2, PSAT1, PSMA3, PSTPIP1, PTGIS, PTGS2, PUM1, RAB22A, RAB23, RAB5C, RAI14, RASD1, RASSF7, RCL1, RHOB, RNASE4, RNF38, RPS6KA2, RTL8A, RUVBL1, S100A16, SAR1B, SARAF, SDC4, SEMA3D, SKA3, SLC11A2, SLC2A5, SLC35D2, SLC35F5, SLC7A1, SLC7A5, SMARCC1, SNX29, SOX8, SPCS3, SRPRB, SSR1, ST3GAL5, STC1, STC2, STING1, SYTL2, TAGLN, TAX1BP3, TBL1X, TCTA, TFAM, TGFBR3, THAP12, THOC7, TK1, TMBIM1, TMED3, TMEM158, TMEM203, TMEM245, TMEM250, TMEM9B, TMOD1, TNFRSF1B, TNFSF12, TOR1A, TRAFD1, TRIB3, TRMT112, TSPAN3, TXNIP, TYMS, UBA5, UBE2C, UCHL3, UHRF1, UNC45A, UROS, USP4, VBP1, VPS51, VSIR, WARS1, WRAP73, XPR1, ZDHHC7, ZFYVE26
Column: supp_075176.120_Supplemental_Tables.xlsx-Supplemental_Table_S3-symbol_2
Caption: Supplemental Material

Genes (674): AARS1, ABCA1, ABHD17C, ABI1, ABL1, ABTB3, ACOT2, ACSL3, ACSS2, ACTA2, ADA, ADAM17, ADAR, ADARB1, ADD3, ADGRG1, AGRN, AIDA, AK3, AKAP11, AKNA, AKR1C2, ALDH1A3, ALDH3A2, AMDHD2, ANKIB1, ANKRD10, ANKRD12, ANKRD28, ANKRD37, ANTXR1, AP2S1, APH1B, APOBEC3G, APPL1, ARFGAP2, ARHGAP12, ARHGAP21, ARHGAP22, ARHGAP28, ARHGEF2, ARHGEF3, ARHGEF7, ARID5B, ARLN, ARMC1, ARMC5, ARRDC2, ARSA, ARSD, ATG2A, ATP6V0A1, ATP6V0D1, ATP6V1A, ATP6V1B2, ATP6V1D, ATP6V1G1, ATP9A, ATXN7L3, B4GALT3, BASP1, BCAS4, BCKDHA, BCL2L13, BCL3, BCL6, BEND5, BET1, BIRC3, BMP2, BMPR2, BNIP3L, BRPF3, BST2, BTG1, BUB3, C1orf115, C2CD2, C2CD4B, C6orf136, C6orf47, CA12, CA9, CAMSAP2, CAP1, CASP1, CBL, CBLB, CBX7, CCL2, CCL20, CCL8, CCNT1, CCT2, CD44, CDC14B, CDK18, CDK19, CDKN1A, CDS2, CEBPB, CEMIP, CEP350, CERT1, CFAP69, CFAP96, CHKB, CHMP4B, CHUK, CISD1, CLCN7, CLDN23, CLEC16A, CLIP1, CLP1, CLPTM1L, CLTA, CNIH1, CNN2, CNOT4, CNOT8, COL4A1, COMMD7, COXFA4L3, CPEB2, CPNE1, CRBN, CRISPLD2, CRK, CSNK1E, CXCL12, CXCL16, CXCL8, CYB561D1, CYFIP2, CYP26A1, CYP26B1, CYTH1, DAPK2, DAPK3, DBT, DDAH1, DDIT3, DDIT4, DDIT4L, DDX41, DDX60, DDX60L, DEF8, DENND5B, DENR, DEPP1, DHX32, DHX37, DICER1, DIP2B, DNAJA4, DNM1L, DPYSL3, DUSP1, DUSP10, DUSP18, DUSP5, EDEM1, EFNA4, EHD1, EI24, EIF2AK2, ELAPOR2, ELL, ENAH, ENO2, ENOSF1, ENTPD3, EPSTI1, ERRFI1, ETS1, ETV6, EVI2A, EXO5, FAF2, FAM110B, FAM117B, FAM174B, FAM43A, FAM53C, FBXO21, FBXO32, FBXO33, FBXO34, FBXW11, FCGR2B, FCMR, FGF11, FILIP1L, FNIP2, FOS, FOXD1, FOXN3, FRMD6, FRMD8, FTH1, FYCO1, G0S2, GADD45A, GALC, GARRE1, GBP2, GBP4, GCNT3, GDF15, GEM, GFRA2, GID8, GLB1, GLIPR2, GLIS3, GLRX, GPD1L, GPR19, GPR88, GPT2, GXYLT1, H1-0, H1-10, H1-2, H2AC18, H2AC19, H2AC20, H2AC6, H2BC12, H2BC21, H2BC5, HBP1, HDHD5, HECA, HECTD3, HELZ2, HERC5, HERC6, HFE, HIF1A, HINT3, HIVEP1, HK1, HLA-A, HLA-B, HLA-C, HLA-DRB3, HLA-E, HLA-F, HLA-G, HLX, HMOX1, HOPX, HOXC6, HTR2A, IAH1, ICA1L, IER3, IFI16, IFI35, IFI44, IFI44L, IFIH1, IFIT2, IFIT3, IFITM1, IGF2BP2, IL18BP, IL6, IMP3, INSIG1, IRAK2, IRAK3, IRF1, IRF2BP2, IRF7, IRS2, IRX3, IRX6, ISCU, ISG20, ITGB8, JAG1, JAK1, JARID2, JUNB, KANSL1, KCNJ2, KCNQ3, KCTD20, KDSR, KHDRBS3, KIF1B, KLHL24, KYNU, LACTB, LAG3, LANCL1, LBP, LCLAT1, LHFPL2, LIPA, LIPT1, LONP2, LPIN1, LRFN3, LRFN4, LRRC32, LRRC37B, LY6E, LYN, MAFB, MAFF, MAFG, MAOA, MAP1LC3B, MAP3K8, MAPKAPK2, MARCKSL1, MATN2, MBP, MCOLN2, MCRIP1, MCUR1, MED20, MED28, MED29, MED30, MED9, MFSD1, MFSD12, MICU1, MID1, MKLN1, MKNK1, MKRN1, MLLT6, MMP1, MMP13, MOB1A, MOCOS, MOCS1, MRGBP, MRI1, MRPL13, MRPL14, MRPL44, MRPS7, MSANTD3, MSC, MT1E, MT1F, MT1G, MT1H, MT1M, MT1X, MT3, MTPN, MTR, MVP, MXI1, MYC, MYPOP, N4BP2L2, NACC2, NAMPT, NARF, NCK1, NCOA4, NCOA7, NDP, NECAP1, NET1, NFIL3, NFKB1, NFKBIZ, NFX1, NIPA2, NKIRAS2, NMB, NOL3, NOS2, NPC1, NPEPPS, NR3C1, NSF, NSMAF, NSMF, NTN1, NUMB, OAS1, OAS2, OAS3, OASL, OBI1, OPTN, OSGIN1, OSR1, OXSR1, PAG1, PAK2, PALMD, PARP10, PARP12, PARP14, PARP9, PCNX4, PDE4B, PDPK1, PDPN, PEX19, PEX5, PFKFB3, PFKFB4, PGM2L1, PHC2, PHF11, PHLDA1, PI4KB, PIGA, PIM1, PIP4K2A, PIP4P1, PLA2G15, PLAAT4, PLEKHA2, PLEKHA4, PLEKHB2, PLEKHF1, PLEKHO1, PLIN2, PLK2, PLPP3, PMP22, PNPLA7, POLR3A, PPFIBP1, PPP1R15A, PPP1R2, PPP1R21, PPP2R5E, PRDM1, PRKCD, PRPSAP1, PRUNE2, PSD4, PSMA6, PSMB9, PTBP3, PTGER2, PTGER4, PTGFR, PTGS2, PTP4A2, PTPRE, PUM1, RAB21, RAB22A, RAB23, RAB38, RAB8B, RAI14, RALGDS, RAMAC, RASD1, RASSF5, RBP1, RCL1, RETREG1, RGCC, RGL1, RGS16, RGS2, RHOT1, RHOU, RIGI, RIN2, RIOK3, RNASE4, RND3, RNF114, RNF170, RNF213, RNF31, RNF34, RNF38, RNF44, RNMT, RO60, RPS6KA2, RPS6KB1, RRAD, RSAD2, RSPO3, RTL8A, RUBCNL, RUNX1, SARAF, SBNO2, SCG2, SCML1, SDHAF2, SECISBP2L, SELENOF, SELENOT, SERTAD2, SETMAR, SGIP1, SHC1, SHFL, SHROOM4, SIN3A, SLC19A3, SLC25A23, SLC25A24, SLC2A1, SLC2A3, SLC2A5, SLC35A2, SLC35D2, SLC39A14, SLC5A8, SLC61A1, SLC7A5, SLFN5, SLU7, SLX9, SMAP2, SMOX, SNX29, SNX30, SOCS3, SOD2, SOX4, SP100, SP110, SPRED1, SPRY4, SPSB1, SRPX, SS18, SSTR2, ST3GAL1, ST6GAL1, STAT1, STAT2, STAT5A, STC1, STC2, STEAP2, STEAP3, STING1, STK4, STMN3, STX12, STXBP5, SUPV3L1, SVIL, SYNJ2BP, SYTL2, TAP1, TAX1BP3, TBC1D16, TBC1D3G, TBC1D9B, TBL1X, TCF12, TCF4, TDG, TEAD2, TENT5C, TFAM, TGFBRAP1, TGIF1, THAP12, TIPARP, TLE1, TLE4, TMBIM6, TMEM100, TMEM140, TMEM150A, TMEM158, TMEM203, TMEM245, TMEM250, TMEM63B, TMOD1, TNFAIP1, TNFAIP3, TNFAIP6, TNFRSF10B, TNFRSF14, TNFRSF1B, TNFSF12, TNFSF13B, TNIP1, TOLLIP, TOM1, TPST2, TRAFD1, TRIB1, TRIB3, TRIM13, TRIM21, TRIM22, TRIM25, TRIM33, TRIM38, TRIM5, TRIM66, TRIM69, TRMT112, TSPAN5, TULP4, TXNIP, TXNRD1, TYMP, UBE2L3, UBE2L6, UGCG, UHMK1, UNC45A, UNC93B1, UPF2, UROS, USP4, VBP1, VCPIP1, VEGFA, VPS51, WARS1, WASL, WBP1L, WDR12, WDR36, WDR5, WDR59, WIPI2, WSB1, WTAP, XAF1, XPO5, XPR1, YAP1, YBX3, YPEL5, YWHAB, ZBED1, ZBTB21, ZCCHC14, ZDHHC17, ZDHHC7, ZEB2, ZFAND2B, ZFHX3, ZFP36L1, ZFP91, ZFYVE26, ZMAT3, ZMYND15, ZNF160, ZNF263, ZNF395, ZNF419, ZNF473, ZNF518B, ZNF565, ZNF669, ZNF773, ZNF84, ZZZ3
Column: supp_075176.120_Supplemental_Tables.xlsx-Supplemental_Table_S4-Down_with_-3p_1_in_HAC_vs_Con_693; supp_075176.120_Supplemental_Tables.xlsx-Supplemental_Table_S9-Down_with_-3p_1_in_HAC_vs_Con_693
Caption: Supplemental Material

Genes (230): AASDHPPT, ADAM10, ADAR, ADCY9, AGL, AGRN, AKAP11, ANKRD12, APH1B, ARLN, ARRDC2, ASB8, ATP6V1A, ATP6V1D, ATXN7L3B, B2M, B4GALT5, BIRC3, BMPR2, BST2, CAMSAP2, CAPZB, CASP1, CBL, CBLB, CCAR2, CCL20, CCL8, CDKN1A, CDS2, CHIC2, CHKB, CHMP5, CLIP1, COXFA4L3, CPEB2, CYTH1, DAZAP2, DDX17, DDX60L, DEPP1, DIP2B, DUSP5, EDC4, EIF2AK2, ENO2, EPSTI1, EVI2A, FBXO32, FBXO33, FBXO6, FNIP2, FRMD6, G0S2, GBP1, GCNT3, GDF15, GID8, GPR19, H1-10, H1-2, H2AC18, H2AC19, H2AC20, H2AC6, H2BC12, H2BC5, HECA, HELZ2, HERC5, HERC6, HFE, HINT3, HLA-A, HLA-C, HLA-E, HLA-F, HLA-G, HMGCS1, HMOX1, HTATIP2, IDS, IFI27, IFI35, IFI44, IFI44L, IFI6, IFIH1, IFIT1, IFIT3, IFITM1, IL18BP, IQGAP1, IRAK2, IRAK3, IRF7, IRF9, ISG15, KANSL1, KCTD9, KLHL24, LAP3, LHFPL2, LY6E, MAP1LC3A, MAP2K1, MARCHF6, MARCKS, MBP, MFSD1, MFSD12, MGAT2, MLLT11, MT1H, MT1M, MT3, MX1, MYADM, MYD88, MYL12A, NAP1L5, NCK2, NCOA7, NFIL3, NFKBIZ, NKIRAS2, NMB, NOL3, NOS2, NUDT21, OAS1, OAS2, OAS3, OSGIN1, PAG1, PAK2, PARP10, PARP12, PARP14, PARP9, PCNX4, PDE4B, PEX19, PGM2L1, PHF11, PHLDA1, PIGC, PIM1, PLAAT4, PLCG2, PLEKHA4, PLEKHF1, PLK2, PLPP3, PLSCR1, PPME1, PSMA3, PSMB8, PTBP3, PTEN, PTGER2, PTGER4, PTGES, RAB21, RAB3GAP1, RAB8B, RBCK1, REC8, REEP5, RGS2, RIOK3, RND3, RNF213, RPIA, RSAD2, SAMD9L, SAR1A, SCG2, SCML1, SDC4, SDHAF3, SEMA4B, SKP1, SLC15A3, SLC15A4, SLC20A2, SLC2A1, SLC40A1, SLC7A1, SMARCC1, SNX11, SOX7, SP100, SPP1, SPRED1, STAT1, STAT2, STC1, STMN3, STX12, TAP1, TIPARP, TLE4, TMBIM1, TMEM245, TNFSF13B, TOR1AIP1, TPST2, TRIM21, TRIM22, TRIM25, TRIM38, TRIM69, TULP4, TXNIP, TXNRD1, TYMP, UBE2L6, UBL3, UNC93B1, VCPIP1, VPS26C, WRAP73, WTAP, XAF1, YWHAG, ZDHHC17, ZFP36L1, ZMAT3, ZNFX1
Column: supp_075176.120_Supplemental_Tables.xlsx-Supplemental_Table_S4-Down_with_-3p_2_in_HAC_vs_Con_237; supp_075176.120_Supplemental_Tables.xlsx-Supplemental_Table_S9-Down_with_-3p_2_in_HAC_vs_Con_237
Caption: Supplemental Material

Genes (154): ADAR, AGRN, AKAP11, ANKRD12, APH1B, ARLN, ARRDC2, ATP6V1A, ATP6V1D, BIRC3, BMPR2, BST2, CAMSAP2, CASP1, CBL, CBLB, CCL20, CCL8, CDKN1A, CDS2, CHKB, CLIP1, COXFA4L3, CPEB2, CYTH1, DDX60L, DEPP1, DIP2B, DUSP5, EIF2AK2, ENO2, EPSTI1, EVI2A, FBXO32, FBXO33, FNIP2, FRMD6, G0S2, GCNT3, GDF15, GID8, GPR19, H1-10, H1-2, H2AC18, H2AC19, H2AC20, H2AC6, H2BC12, H2BC5, HECA, HELZ2, HERC5, HERC6, HFE, HINT3, HLA-A, HLA-C, HLA-E, HLA-F, HLA-G, HMOX1, IFI35, IFI44, IFI44L, IFIH1, IFIT3, IFITM1, IL18BP, IRAK2, IRAK3, IRF7, KANSL1, KLHL24, LHFPL2, LY6E, MBP, MFSD1, MFSD12, MT1H, MT1M, MT3, NCOA7, NFIL3, NFKBIZ, NKIRAS2, NMB, NOL3, NOS2, OAS1, OAS2, OAS3, OSGIN1, PAG1, PAK2, PARP10, PARP12, PARP14, PARP9, PCNX4, PDE4B, PEX19, PGM2L1, PHF11, PHLDA1, PIM1, PLAAT4, PLEKHA4, PLEKHF1, PLK2, PLPP3, PTBP3, PTGER2, PTGER4, RAB21, RAB8B, RGS2, RIOK3, RND3, RNF213, RSAD2, SCG2, SCML1, SLC2A1, SP100, SPRED1, STAT1, STAT2, STC1, STMN3, STX12, TAP1, TIPARP, TLE4, TMEM245, TNFSF13B, TPST2, TRIM21, TRIM22, TRIM25, TRIM38, TRIM69, TULP4, TXNIP, TXNRD1, TYMP, UBE2L6, UNC93B1, VCPIP1, WTAP, XAF1, ZDHHC17, ZFP36L1, ZMAT3
Column: supp_075176.120_Supplemental_Tables.xlsx-Supplemental_Table_S4-Down_with_-3P_1_and_-3p_2_in_HAC_vs_Con_161
Caption: Supplemental Material

Genes (149): ABCA1, ABTB3, ACOT2, ACTA2, ADD3, ADTRP, AIDA, AK3, ANKIB1, AP2S1, ARHGAP12, ARHGEF3, ARID5B, ARSD, ATP9A, BASP1, BRPF3, BUB3, CADM1, CAP1, CARD10, CBLB, CCT2, CEMIP, CLPTM1L, CNIH1, CNN2, COL4A1, COL6A3, CPA4, CRBN, CRISPLD2, CRK, CTSB, CYB561D1, DAB2, DDAH1, DDIT4L, DENND5B, DNM1L, DPYSL3, EDEM1, EHD1, EI24, ELAPOR2, ERMP1, ERRFI1, ETV6, FAM174B, FILIP1L, FOXD1, GDF15, GLB1, GLE1, GLIPR2, GLIS3, GLT8D1, GPD1L, GPR88, GPX7, HDHD5, IAH1, IFI16, INSIG1, ISCU, JAG1, JAK1, JUNB, KCTD20, KPNA3, LHFPL2, LIPA, LRRC32, MARCKSL1, MATN2, MCOLN2, MCUR1, MED28, MICU1, MKLN1, MRGBP, MRPL14, MRPS7, MT1H, MT1M, MTPN, MYC, NCOA4, NIPA2, NPC1, OSR1, PDPN, PEX5, PIP4K2A, PLIN2, PLPP3, PRKCD, PRUNE2, PSAT1, PTGS2, PUM1, RAB22A, RAB23, RAI14, RASD1, RCL1, RNASE4, RNF38, RPS6KA2, RTL8A, RUVBL1, SARAF, SEMA3D, SLC2A5, SLC35D2, SLC35F5, SLC7A5, SNX29, STC1, STC2, STING1, SYTL2, TAX1BP3, TBL1X, TFAM, TGFBR3, THAP12, TMED3, TMEM158, TMEM203, TMEM250, TMOD1, TNFRSF1B, TNFSF12, TRAFD1, TRIB3, TRMT112, TXNIP, UBA5, UCHL3, UNC45A, UROS, USP4, VBP1, VPS51, WARS1, XPR1, ZDHHC7, ZFYVE26
Column: supp_075176.120_Supplemental_Tables.xlsx-Supplemental_Table_S4-Down_with_-3p_1_in_HAC_vs_-3p_2_153
Caption: Supplemental Material

Genes (84): ACKR3, ADAM15, ADCY9, AHNAK2, ANAPC13, ATP1B1, ATP8B2, CDC45, CDIPT, CDKN3, CHIC2, CKB, CKS2, CLIC3, COL11A1, COL11A2, COL2A1, COPZ2, CRIP2, DPH5, EEF2K, EFHD1, ENO3, EPYC, FAM111A, FGFR3, GINS2, GPX8, HAPLN1, HMGB2, HMGCS1, HRCT1, HTATIP2, KATNAL1, KDELR3, KLF2, LOXL4, MAGED1, MAGEH1, MAP1LC3A, MARCKS, MCM2, MCM5, MGAT2, MLEC, MTDH, MYADM, MYL12A, NAP1L5, NUDT21, PHF19, PLPP1, PSMA3, PSTPIP1, PTGIS, RAB5C, RASSF7, RHOB, S100A16, SAR1B, SDC4, SKA3, SLC11A2, SLC7A1, SMARCC1, SOX8, SPCS3, SRPRB, SSR1, ST3GAL5, TAGLN, TCTA, THOC7, TK1, TMBIM1, TMEM245, TMEM9B, TOR1A, TSPAN3, TYMS, UBE2C, UHRF1, VSIR, WRAP73
Column: supp_075176.120_Supplemental_Tables.xlsx-Supplemental_Table_S4-Down_with_-3p_2_in_HAC_vs_-3p_1_84
Caption: Supplemental Material

Genes (425): AARS1, ABCA1, ABCC4, ABCE1, ABLIM1, ACSL4, ACTR1A, ADAM10, ADGRL2, AFTPH, AIDA, AKAP11, AKIP1, AKR1C3, AKR1C4, ALDH1A2, ALDH3A2, ALDH6A1, ALPK2, ANO6, ANTXR1, AOX1, AP2B1, API5, APPL2, ARL5A, ARMH3, ARPC5, ATOH8, ATP2C1, ATP6V0E1, ATP6V1G1, AURKA, B3GNT6, BASP1, BET1, BICD2, BMPR2, BTN3A3, BZW2, C1QTNF1, C1R, CALU, CANX, CAPN1, CAPN5, CAPZA2, CASP3, CAV2, CCDC97, CCNK, CD151, CD276, CD300LG, CD44, CD46, CD59, CD68, CEBPD, CEMIP, CERCAM, CFAP68, CHCHD3, CLDND1, CMTM6, CNPY2, COL1A2, COL4A1, COL4A2, COL8A2, CREG1, CROT, CTCFL, CTSB, CUL4A, CXCL6, CYB561D1, CYP27A1, DAG1, DBT, DCBLD2, DCTN6, DCUN1D4, DDHD2, DENND2B, DERL1, DESI2, DGCR2, DKK1, DNAJB4, DNAL4, DOK4, DPAGT1, DRAM2, DSE, DUSP18, DYNC1H1, DYNC1LI2, EDEM2, EFHD2, EGFR, EI24, EIF4G2, ELOVL5, ENAH, ENG, ENPP2, EPB41L2, ERLEC1, ERLIN1, ERLIN2, ERMP1, EWSR1, FADS1, FAM117B, FAM174A, FAM89B, FAXDC2, FBXO21, FILIP1L, FKBP14, FKBP1A, FLRT2, FNBP1L, FNDC1, FNDC4, FRMD6, FXR1, FYCO1, FZD4, FZD6, G6PD, GAB2, GABARAPL1, GALC, GALNT16, GAS1, GCNT3, GINM1, GLIPR2, GLRX5, GM2A, GNG12, GNG5, GNPTAB, GOLM1, GPD1L, GPX8, GREM1, GTF2H5, GTF3C2, HDAC3, HDGFL3, HEG1, HERC6, HIGD2A, HLTF, HMGN1, HMGN4, HMOX1, HOPX, HOXC4, HYOU1, ID3, IDH1, IFT81, IGFBP5, IL1R1, IQGAP1, ISCA2, JAM3, KCTD14, KCTD3, KIAA1191, KITLG, KLF9, KYNU, LAMA1, LAMC1, LAMP2, LARGE1, LBP, LDLR, LHFPL2, LIMA1, LOXL1, LOXL3, LPIN1, LRP4, LTBR, LXN, LYRM2, MAGED1, MAN1A2, MAN1C1, MAOA, MAP1A, MAP1LC3B, MBNL2, MEDAG, MEGF10, METTL9, MEX3C, MGST1, MLEC, MMD, MOB3A, MPC1, MRPL43, MRPS10, MRPS18C, MSMP, MT1H, MXD4, NABP2, NAGPA, NCBP2, NCEH1, NCSTN, NDRG1, NDRG3, NDUFA12, NDUFS8, NET1, NEU1, NFE2L2, NIN, NIPAL3, NMD3, NMT2, NOTCH3, NPC1, NQO1, NTAN1, NTN4, NUCKS1, NUDT11, OLFML2B, OSBPL5, OSTM1, PABPC1, PAFAH1B1, PARVA, PCDH18, PDE5A, PDGFRA, PDK4, PDXDC1, PEA15, PEDS1-UBE2V1, PERP, PEX2, PFKM, PGD, PHACTR2, PIP5K1C, PIR, PLCD3, PLIN2, PLOD1, PLPP1, PLPP3, PNPLA2, POLR1D, PON2, PPARGC1A, PPP1CB, PRG4, PRR16, PRRG1, PRRX1, PSMA6, PTPRU, RAB11FIP1, RAB29, RAB31, RALA, RASD1, RBM15B, RBSN, RDH10, RECK, REV3L, RHBDD2, RHNO1, RHOBTB3, RIOK3, RIPOR1, RMDN3, RNF135, RNF170, ROR1, RPP21, RSPO2, RSPO3, SCARB2, SCD, SCRN1, SEL1L, SELENBP1, SELENON, SEMA4B, SEMA4F, SERPINB1, SETDB2, SFXN1, SGCB, SH2D4A, SHROOM3, SIAH1, SKP1, SLC22A17, SLC22A23, SLC25A12, SLC25A23, SLC27A1, SLC30A5, SLC35B4, SLC38A1, SLC44A2, SLC47A1, SLC50A1, SLC6A9, SLC71A1, SLC7A5, SLF2, SLFN5, SLMAP, SMAP1, SMARCC2, SMOC2, SNRNP40, SNX16, SNX33, SOCS4, SRD5A1, SRP14, SRXN1, ST8SIA4, STARD3NL, STAT4, STC1, STC2, STEAP2, STING1, STX5, STX7, SUGCT, SULF1, SUSD3, SUSD6, SVEP1, SYS1, SYVN1, TAF9B, TAX1BP1, TAX1BP3, TBC1D22B, TBC1D2B, TBC1D9B, TBCA, TFRC, TGFBR3, THAP1, TIMM23, TIPE3, TJP1, TM7SF3, TMED2, TMEM115, TMEM123, TMEM185A, TMEM218, TMEM50B, TMEM62, TNFAIP6, TPD52L1, TPGS2, TPM1, TPST1, TREM1, TRIM68, TSHZ1, TSPAN17, TTC8, TTYH3, TULP4, TWIST1, TXNDC5, TXNRD1, UBA3, UBA5, UBA52, UBE2E2, UBE2J1, UBE2L6, UBE3A, UBLCP1, UBQLN4, UQCR10, UROD, USP24, UST, VASN, VCAN, VMA22, WBP1L, WDR48, WDR82, WLS, XPR1, YES1, YPEL3, ZBTB9, ZDHHC16, ZDHHC7, ZEB2, ZFP36L2, ZFYVE26, ZMYM3, ZMYM4, ZMYM6, ZNF428, ZNF614, ZNF800
Column: supp_075176.120_Supplemental_Tables.xlsx-Supplemental_Table_S9-Down_regulated_following_overexpression_of_miR-140-5p_in_HAC_434
Caption: Supplemental Material

Genes (1735): A4GALT, AACS, AARSD1, ABCA1, ABCC1, ABCE1, ABCF2, ABHD1, ABHD2, ABI1, ABL2, ABR, ABRAXAS2, ABTB2, ACAN, ACAP2, ACBD3, ACOT7, ACSL4, ACTN4, ACTR2, ACTR3, ACVR1, ACVR1B, ADAM10, ADAM19, ADAMTS5, ADAMTSL4, ADGRA3, ADGRG2, ADPRS, ADRM1, ADSS2, AEBP2, AFAP1L2, AFF3, AFG2B, AFG3L2, AGFG1, AGGF1, AGPAT2, AGPAT4, AGPAT5, AGRN, AHCTF1, AIDA, AIG1, AK3, AKAP10, AKAP11, AKAP13, AKNA, ALCAM, ALDH1L2, ALG9, ALOX12B, AMER2, AMMECR1, AMMECR1L, AMOTL1, AMPD2, AMZ2, ANK1, ANKFY1, ANKHD1, ANKIB1, ANKRD13C, ANKRD28, ANKRD49, ANO6, ANP32B, ANXA11, ANXA2, ANXA3, ANXA7, ANXA8, AOC2, AOC3, AP2S1, APAF1, APOBR, APPBP2, APRT, AQP9, AQR, ARF1, ARF5, ARF6, ARHGAP1, ARHGAP17, ARHGAP21, ARHGAP22, ARHGAP31, ARHGAP35, ARHGAP44, ARHGAP5, ARHGEF10L, ARHGEF17, ARHGEF2, ARHGEF3, ARHGEF40, ARHGEF5, ARHGEF7, ARID1A, ARID5B, ARL15, ARL6IP5, ARL8A, ARMC1, ARMC5, ARPC1A, ARPC1B, ARPC2, ARPC5, ARSA, ARSB, ARSG, ARSJ, ASAH1, ASB6, ASNS, ASPNAT, ASTN2, ASXL1, ATAD3A, ATF2, ATF5, ATF6, ATG14, ATOSB, ATP10A, ATP11C, ATP13A3, ATP1B1, ATP1B2, ATP2B1, ATP6AP1, ATP9B, ATXN2L, B3GALNT1, B3GNT2, B3GNT9, B4GALT1, B4GALT5, B4GAT1, BACE2, BAG2, BAHCC1, BAIAP2L1, BAK1, BATF3, BAZ1A, BCAN, BCAR3, BCAT1, BCL10, BCL2L1, BCL6, BCOR, BEAN1, BICD2, BID, BIRC6, BLOC1S2, BLZF1, BMP6, BMPER, BMPR2, BOD1, BPIFC, BPNT2, BRD1, BRD4, BROX, BSN, BTD, BTG1, BZW1, C1GALT1, C1QTNF1, C3, C4B, CABLES1, CACNA1A, CACNA1D, CACNG4, CALM2, CALU, CAMK1D, CAMSAP1, CAND1, CAP1, CAPG, CAPN1, CAPN15, CAPN2, CARD19, CAST, CAV1, CAV2, CBLL1, CCAR2, CCBE1, CCDC186, CCL2, CCL5, CCM2, CCN2, CCNE2, CCNYL1, CCT3, CCT4, CCT5, CD14, CD164, CD24, CD44, CD47, CD82, CD83, CD9, CD99L2, CDC42BPB, CDC42EP3, CDC42SE1, CDC42SE2, CDK12, CDK16, CDK5R1, CDK6, CDKN1A, CDO1, CDR2, CDSN, CDV3, CEACAM1, CEBPZ, CEP76, CEP85, CEPT1, CFL2, CGNL1, CGREF1, CHADL, CHCHD2, CHCHD4, CHD5, CHD7, CHEK1, CHIC2, CHMP1B, CHMP4B, CHMP7, CHPF2, CHST11, CHST14, CHST2, CHST7, CIC, CISH, CKAP4, CLCF1, CLCN5, CLIC4, CLINT1, CLNS1A, CLTA, CLUH, CMIP, CMTM3, CMTM4, CNBP, CNEP1R1, CNNM2, CNOT12, CNOT6, CNOT6L, CNOT7, COA5, COBL, COL15A1, COL28A1, COL4A5, COL4A6, COL5A3, COL6A1, COL6A2, COL6A3, COL8A2, COMT, COPS8, COQ4, COX4I2, COX8A, CP, CPD, CPEB2, CPM, CPNE1, CPSF1, CPSF2, CPSF7, CPT2, CPXM2, CR2, CREB1, CREB3, CREB3L1, CRK, CRLF1, CRLS1, CRYAB, CRYBG1, CRYBG3, CS, CSF1, CSF2, CSGALNACT1, CSNK1G3, CSNK2A2, CSPG4, CSTB, CSTF2T, CTBP1, CTIF, CTNNA1, CTSD, CTSL, CTTN, CUBN, CUL3, CXCL1, CXCL14, CXCL16, CXCL2, CXCL3, CXCL5, CYB5R3, CYFIP1, CYFIP2, CYP26B1, CYP27B1, CYP7B1, CYRIA, DAAM1, DAGLA, DAPP1, DAZAP2, DBI, DCAF1, DCAF10, DCAF12, DCAF13, DCBLD2, DCUN1D5, DDIT4L, DDN, DDOST, DDR2, DDX10, DDX21, DDX47, DDX6, DEGS1, DENR, DERL2, DHCR24, DHRS3, DHX15, DHX37, DHX40, DIO2, DIP2C, DKC1, DKK3, DLC1, DLD, DLGAP4, DLL1, DLST, DNAH10, DNAJA2, DNAJA3, DNAJB4, DNAJB9, DNAJC16, DNAJC5, DNM1L, DOCK10, DOK4, DOK5, DPH7, DPY19L1, DPYSL3, DSE, DSG2, DST, DTWD1, DUS1L, DUSP10, DUSP22, DYNC1H1, DYNC1LI1, DYNC1LI2, DYRK2, E2F3, E2F4, EAF1, EBF1, EDC4, EEA1, EEF1E1, EEIG1, EEIG2, EFHD2, EFNA1, EFNB1, EGFR, EHD1, EHD2, EHD3, EIF1AD, EIF2AK3, EIF2AK4, EIF2S1, EIF2S2, EIF3A, EIF3C, EIF3D, EIF3G, EIF4A1, EIF4E2, EIF4E3, EIF4EBP1, EIF4G1, EIF4G2, EIF5A, EIF5B, EIF6, ELAVL1, ELF1, ELK3, ELL2, ELOVL1, ELOVL6, ELOVL7, ELP5, EMB, EMC6, EMILIN1, EML1, EMP1, EMP2, EMP3, ENC1, ENDOD1, ENPP4, ENTPD4, ENTREP2, EPAS1, EPB41L1, EPC2, EPN2, EPRS1, ERAP1, ERBB4, ERBIN, ERG, ERG28, ERGIC2, ERICH2, ERN1, ESF1, ESM1, ETF1, ETS1, ETV3, ETV6, EXOC3L4, EXOSC1, EXTL1, EYA3, EZH1, FADS1, FADS3, FAIM, FAM114A1, FAM120A, FAM133B, FAM180A, FAM20C, FAM219A, FAM222B, FAM91A1, FAS, FAT1, FAT4, FBN1, FBRS, FBXL3, FBXO28, FBXO30, FBXO32, FBXO38, FBXO45, FBXO7, FBXW11, FDFT1, FGD5, FGF18, FGF2, FGF7, FGF9, FGFR1, FGFR2, FIP1L1, FJX1, FKTN, FLII, FLNB, FLRT2, FLYWCH1, FMN1, FMNL2, FMNL3, FMR1, FNDC3B, FNDC5, FOXK1, FOXK2, FOXO1, FOXP4, FOXS1, FRAS1, FRMD4A, FTCD, FTSJ3, FXYD3, FXYD5, FYN, FYTTD1, G0S2, G3BP1, GAB1, GAB2, GABPB1, GALNT3, GALNT4, GAPVD1, GAR1, GARIN3, GBP6, GCH1, GCLM, GCNT1, GDNF, GEMIN5, GFPT2, GFRA1, GHITM, GIT1, GJA1, GLCE, GLIS1, GLIS3, GLRX, GNA13, GNA14, GNAI3, GNB4, GNG2, GNG5, GNL3, GNPTAB, GOLGB1, GOLPH3L, GOLT1B, GON4L, GORASP2, GOSR2, GP1BB, GPALPP1, GPC1, GPC3, GPHA2, GPN2, GPR27, GPR68, GPRC5B, GRAP, GRK2, GRPEL2, GRWD1, GSAP, GSDME, GSE1, GSPT1, GSR, GTF2F2, GTF3C4, GUCD1, GXYLT2, GYS1, HACD2, HAL, HAO1, HAPLN4, HARS1, HAS2, HAX1, HBP1, HEATR5A, HECTD1, HERPUD2, HFE, HGS, HIF1A, HIPK2, HIPK3, HIVEP1, HIVEP2, HIVEP3, HK1, HK2, HM13, HMGA1, HMGA2, HMGB1, HNRNPA0, HNRNPF, HNRNPUL2, HOMER2, HOMEZ, HPRT1, HR, HS2ST1, HS3ST3B1, HSPA13, HSPA9, HSPBAP1, HYCC1, IBTK, ICAM1, ICOSLG, IDO2, IER3, IER3IP1, IFI35, IFITM3, IFNGR2, IGF2BP1, IGF2BP2, IGF2BP3, IGFBP2, IGSF3, IGSF9B, IKBKE, IL13RA1, IL15RA, IL1R1, IL1RAP, IL31RA, IL33R, IL36A, IL36R, IL4I1, IL4R, IL6ST, IMP4, INHBA, INO80, INO80D, INTS13, INTS5, IPO5, IPO7, IPPK, IQGAP1, IRAK2, IRAK3, IREB2, IRF4, IRS1, IRX3, IRX5, ISG20L2, IST1, ITCH, ITGA2, ITGA3, ITGA5, ITGA6, ITGA9, ITGAV, ITGB1, ITGB3, ITM2A, ITPRIPL2, JADE2, JAG1, JAGN1, JAK1, JAK2, JDP2, JTB, KALRN, KANK1, KANSL1, KANSL3, KCMF1, KCNK1, KCNK10, KCNK3, KCNK5, KCNQ4, KCTD10, KCTD12, KCTD21, KCTD4, KDELR1, KDELR2, KDM1B, KDM2A, KDM7A, KHK, KIF21A, KIF26B, KIF3B, KIF5B, KIFC3, KLF3, KLF5, KLHDC2, KLHDC3, KLHL24, KLK8, KMT2B, KPNA3, KPNB1, KRT13, KRT36, KTI12, LAMB2, LAMC1, LANCL2, LANCL3, LARGE1, LARP1, LARP1B, LARP4, LARP4B, LARS1, LAS1L, LATS1, LBP, LCAT, LCN2, LDHB, LDLRAD3, LEMD2, LEO1, LGALS3, LGALS3BP, LGALSL, LHFPL2, LHFPL6, LIFR, LIMA1, LIMCH1, LIN7C, LITAF, LLPH, LMAN2, LMO4, LNX1, LONP1, LONRF1, LOX, LOXL4, LPAR1, LPCAT1, LPCAT3, LPGAT1, LPIN2, LPP, LRATD2, LRCH1, LRIG1, LRRC17, LRRC32, LRRC58, LRRC59, LRRC61, LRRC8B, LRRC8C, LRRC8D, LSAMP, LSM11, LTBP4, LTBR, LUM, LURAP1L, LUZP2, LY75, M6PR, MAB21L3, MACROH2A1, MAML1, MAML2, MAMLD1, MAN2A1, MAN2B1, MAP1A, MAP2K3, MAP3K6, MAP4K4, MAP7D2, MAPK1IP1L, MAPK6, MARCHF3, MARCHF6, MARCHF9, MARK1, MARK3, MARK4, MAST4, MATN4, MAX, MB21D2, MBD1, MBNL2, MBOAT1, MCAT, MCFD2, MCRS1, MDFIC, MDH2, ME1, MECOM, MECP2, MED13, MED13L, MED19, MEDAG, MELTF, MESD, MET, METAP1, METAP2, MEX3C, MFAP2, MFHAS1, MFN1, MGAT2, MGAT4B, MGAT5, MGLL, MICALL1, MICU1, MID1IP1, MID2, MIER2, MIF4GD, MINDY1, MINK1, MINPP1, MIOS, MKRN1, MLLT6, MMP10, MMP12, MMP13, MMP2, MMP28, MMP3, MOB1A, MOB3B, MOGS, MOXD1, MR1, MRAS, MRPL12, MRPL45, MRPS2, MRPS27, MSL2, MSN, MT-ATP8, MT-CO1, MT-CO2, MT-CO3, MT-ND1, MT-ND2, MT-ND4, MT-ND4L, MT-ND5, MT-ND6, MTAP, MTCL2, MTMR6, MTPAP, MTPN, MTSS2, MTX2, MUSK, MUSTN1, MVD, MXD4, MYADM, MYBBP1A, MYBPH, MYDGF, MYLK2, MYO10, MYO19, MYO1E, MYO1G, MYO9A, MYOF, N4BP1, NAA20, NACC1, NADK, NARS1, NAV1, NBAS, NBL1, NCKAP1, NCKAP1L, NCLN, NCOA6, NCOR2, NCSTN, NDFIP2, NDRG1, NDRG3, NDST1, NDST2, NECTIN3, NEDD4L, NEK1, NEK6, NEURL3, NFATC1, NFE2L1, NFE2L2, NFKB1, NFKBIL1, NFXL1, NGEF, NGF, NHLRC2, NHP2, NIBAN1, NIFK, NINJ1, NIP7, NLRP3, NMD3, NMNAT2, NMT1, NOC2L, NOC3L, NOCT, NOD1, NOD2, NOL9, NOP14, NOP16, NOP2, NOP58, NOP9, NOS1, NOS2, NOTCH2, NOTUM, NPC1, NPLOC4, NPR3, NPTN, NRF1, NRG2, NRP2, NRXN2, NSD2, NSFL1C, NSG1, NSUN2, NT5C1A, NT5E, NTM, NTN4, NUCLEOLIN, NUFIP2, NUMB, NUMBL, NUP153, NUP160, NUP54, NUP62, NUP88, NUP93, OAF, OGA, OGN, OLFML3, ORAI2, OSBPL11, OSMR, OTOR, PABPC1, PABPC4, PACSIN2, PAFAH1B1, PAFAH1B2, PAK2, PALM2AKAP2, PAMR1, PANK3, PAPPA, PARP12, PATL1, PCBP1, PCDH1, PCDH10, PCDHGC4, PCF11, PCK2, PCNX1, PCOLCE2, PCSK6, PDCD6IP, PDE1A, PDE1B, PDE4B, PDE8A, PDGFA, PDGFB, PDGFRA, PDIA5, PDLIM4, PDPN, PEAK1, PENK, PERM1, PES1, PEX5, PGD, PGS1, PHC2, PHF10, PHF13, PHGDH, PHLDB1, PHRF1, PHTF1, PIAS2, PIEZO1, PIGM, PIGQ, PIK3CB, PIK3CD, PIK3R5, PIM2, PIP4K2A, PIP4P2, PITPNB, PITPNC1, PITPNM1, PITRM1, PKN3, PKP4, PLA2G4A, PLA2G4E, PLAA, PLAGL2, PLAU, PLAUR, PLCD1, PLEC, PLEKHA1, PLEKHA5, PLEKHA6, PLEKHB2, PLEKHN1, PLET1, PLIN3, PLOD1, PLOD3, PLPBP, PLPP1, PLPP3, PLSCR1, PLXNA1, PLXND1, PMP22, PODXL2, POLH, POLR1B, POLR1D, POM121, PON2, POR, POU2AF3, PPAN, PPARD, PPARG, PPFIBP1, PPM1H, PPM1L, PPP1CC, PPP1R10, PPP1R11, PPP1R18, PPP2R5A, PPP3CB, PPP4R2, PPP4R3A, PPRC1, PPTC7, PRDM4, PRDM6, PREB, PREP, PRG4, PRKAR1B, PRKCA, PRKCE, PRMT2, PRMT5, PRR13, PRRX1, PRSS23, PRSS56, PRXL2B, PSAT1, PSEN1, PSMA4, PSMA6, PSMC2, PSMD1, PSMD2, PSMD4, PSMD7, PSME3, PTBP1, PTGES, PTGES3, PTGFRN, PTGR3, PTGS2, PTP4A2, PTPMT1, PTPN12, PTPN14, PTPN2, PTPN23, PTPRE, PTPRJ, PTTG1IP, PTX3, PUM1, PUM2, PUM3, PVR, PWP1, PWP2, PXDC1, PXN, PYGB, QKI, QRICH1, QSOX2, QTRT2, RAB10, RAB11FIP1, RAB11FIP4, RAB11FIP5, RAB12, RAB18, RAB20, RAB22A, RAB2A, RAB31, RAB32, RAB35, RAB3GAP2, RAB5A, RAB5B, RAB8A, RAB8B, RABGEF1, RAC1, RAD21, RAD23B, RAD54L2, RADIL, RAI14, RALB, RAMP2, RAN, RANBP1, RANBP2, RANGAP1, RAP1B, RAP1GAP2, RAP2B, RAP2C, RAPGEF5, RAPH1, RARS1, RARS2, RASA1, RASAL2, RASSF8, RBBP5, RBBP6, RBBP8, RBFOX1, RBM15B, RBM19, RBM34, RBM8A, RBMS1, RBPMS, RBX1, RCAN1, RCC1, RDH11, RDH13, RDH14, RDX, RERE, RETREG2, RETREG3, REV3L, RFX5, RGMA, RGS16, RHBDD1, RHNO1, RHO, RHOC, RHOF, RHOG, RHOJ, RHOU, RIBC1, RIC8A, RIN2, RIOK3, RIPK2, RIPOR1, RLIM, RMND5A, RNASE4, RND1, RNF103, RNF111, RNF144B, RNF182, RNF19A, RNF19B, RNF213, RNF24, RNF4, RNF7, RNPEPL1, ROBO1, ROCK1, ROCK2, ROR1, RPL10, RPL36AL, RPN1, RPS6KA2, RPS6KA3, RRAS, RRAS2, RREB1, RRN3, RRP36, RRP7A, RSL1D1, RSPRY1, RTN3, RTN4, RXRB, S100A10, S100A11, S100A13, S100A16, S100A4, S100A6, S1PR1, S1PR2, SAMD11, SAMD4B, SAMD5, SAMHD1, SAP30BP, SASH1, SAV1, SBDS, SCAF8, SCARA5, SCARB2, SCFD2, SCHIP1, SCIN, SCN1B, SCO2, SCUBE3, SDC3, SEC11C, SEC14L1, SEC16A, SEC24D, SEC61A1, SELENOI, SEMA3E, SEMA4A, SEMA4B, SEMA7A, SENP6, SEPTIN10, SEPTIN5, SEPTIN9, SERP1, SERPINF1, SERPING1, SERTAD2, SESN2, SETD5, SF3A2, SF3B3, SF3B4, SF3B5, SFR1, SFSWAP, SFT2D1, SFT2D2, SH2B3, SH2D4A, SH3BP4, SH3KBP1, SH3PXD2A, SH3PXD2B, SH3TC2, SHB, SHF, SHISA6, SHMT2, SHOC2, SHQ1, SHROOM4, SIAH1, SIPA1L1, SIPA1L2, SLC11A2, SLC14A1, SLC16A1, SLC1A1, SLC1A4, SLC1A5, SLC1A7, SLC20A1, SLC20A2, SLC22A23, SLC22A4, SLC25A45, SLC25A46, SLC26A7, SLC28A3, SLC2A10, SLC30A4, SLC30A6, SLC35B4, SLC35F1, SLC35F5, SLC35F6, SLC38A1, SLC38A2, SLC38A7, SLC39A13, SLC39A2, SLC39A9, SLC43A3, SLC49A4, SLC4A8, SLC61A1, SLC66A2, SLC6A9, SLC71A1, SLC7A1, SLC7A11, SLC7A2, SLC7A6, SLC7A7, SLC7A8, SLC9A1, SLCO2A1, SLCO5A1, SLK, SLPI, SLU7, SLURP1, SMAD1, SMAD3, SMAD4, SMAD5, SMAP1, SMAP2, SMG1, SMG8, SMIM3, SMNDC1, SMOC1, SMOX, SMURF1, SMYD5, SNCG, SNRPA1, SNX9, SOAT1, SOAT2, SOCS5, SOD2, SOD3, SON, SORBS3, SOS2, SPATA2, SPCS2, SPCS3, SPIRE1, SPRED1, SPRED2, SPRY2, SPRYD3, SPRYD4, SPTLC2, SQLE, SQSTM1, SRC, SREBF2, SRGAP1, SRGAP3, SRP54, SRPRA, SSR3, ST3GAL1, ST6GAL1, STARD4, STAT5A, STAT5B, STAT6, STAU1, STBD1, STC2, STK10, STN1, STRAP, STX11, STX6, SUCO, SULF1, SUMO1, SUN2, SV2C, SYDE1, SYK, SYN1, SYNCRIP, SYNE2, SYNGR2, SYNPO2, SYS1, SYT7, SYVN1, TAB2, TACC2, TADA3, TAF4B, TAFA5, TAOK1, TAOK3, TAP2, TAPBP, TASOR2, TATDN2, TAX1BP1, TBC1D10A, TBC1D15, TBL3, TBX15, TBX3, TBX6, TCERG1, TCN2, TCP1, TCP11L2, TEAD1, TEAD4, TENT5A, TEX10, TEX2, TEX26, TEX264, TFB2M, TFG, TGFA, TGFB2, TGFBI, TGFBR2, TGIF1, TGM1, THOC6, TIAM1, TIAM2, TIMM10, TIMM23, TIMP1, TJP1, TJP2, TLCD3A, TLE3, TLE4, TLK1, TLL1, TLN1, TLNRD1, TLR2, TM4SF1, TM9SF3, TM9SF4, TMA16, TMBIM1, TMC8, TMED5, TMEFF1, TMEM100, TMEM106C, TMEM11, TMEM115, TMEM123, TMEM131L, TMEM154, TMEM158, TMEM184B, TMEM214, TMEM43, TMEM47, TMEM51, TMEM63B, TMEM65, TMF1, TMOD3, TMSB10, TNFAIP1, TNFAIP2, TNFAIP8, TNFRSF11B, TNFRSF1B, TNFRSF21, TNIP1, TNK2, TNPO3, TNS3, TOLLIP, TOMM40, TOMM5, TOMM70, TOR1B, TPBG, TPCN1, TPCN2, TPD52L2, TPM1, TPM3, TRAF1, TRAF2, TRAF6, TRAPPC4, TRAPPC6B, TRIM27, TRIM35, TRIM47, TRIM56, TRIO, TRMT44, TRPM6, TRPV4, TSHZ1, TSPAN3, TSPAN5, TSPAN8, TSPO, TSR1, TTC39C, TTC9, TTI2, TTYH2, TWNK, TXN, TXNDC5, TXNDC9, TXNL1, TXNRD1, TXNRD3, UBA3, UBAP2L, UBE2D3, UBE2F, UBE2G2, UBE2I, UBE2J1, UBE2J2, UBE2L3, UBE2N, UBE2V1, UBE2Z, UBE3A, UBE4B, UBIAD1, UBOX5, UBQLN1, UBTF, UBXN7, UCK2, UCMA, UGDH, UGT1A10, UGT1A9, UHRF2, UNC80, UPP1, UQCRC1, UQCRFS1, URB1, USO1, USP10, USP24, USP31, USP4, USP7, USP8, USPL1, UTP23, UTP4, UTP6, VAT1, VCP, VCPIP1, VDAC3, VEZF1, VIPR1, VLDLR, VPS13D, VPS25, VPS35, VPS36, VPS37A, VPS4B, VPS54, VSIR, WAC, WAPL, WASHC4, WBP1L, WDR1, WDR12, WDR25, WDR3, WDR36, WDR43, WDR48, WDR5, WDR55, WDR75, WDR77, WDR83OS, WFIKKN2, WIF1, WIPI2, WNT10B, WNT11, WWTR1, XBP1, XPO4, XPO5, XPOT, XYLT1, YAE1, YARS2, YBX3, YES1, YPEL2, YPEL3, YTHDC1, YTHDF1, YTHDF2, YWHAG, ZBTB39, ZBTB46, ZBTB7A, ZBTB7C, ZC3H12A, ZC3H12C, ZC3H15, ZC3H18, ZC3H3, ZC3H4, ZC3HAV1, ZCCHC12, ZCCHC24, ZDHHC18, ZDHHC3, ZDHHC5, ZDHHC9, ZEB1, ZFAND3, ZFYVE1, ZHX2, ZKSCAN3, ZMIZ1, ZNFX1, ZNRF1, ZPR1, ZRSR2, ZSWIM4, ZSWIM6, ZSWIM8, ZYG11B, ZZZ3
Column: supp_075176.120_Supplemental_Tables.xlsx-Supplemental_Table_S9-Genes_UP_in_Mir140_KO_mice_1894; supp_075176.120_Supplemental_Tables.xlsx-Supplemental_Table_S9-Genes_UP_in_Mir140_KO_mice_1894_1; supp_075176.120_Supplemental_Tables.xlsx-Supplemental_Table_S9-Genes_UP_in_Mir140_KO_mice_1894_2
Caption: Supplemental Material

Paper: PMC7566571 (part 3 of 6)
